Source: Rummagene, which extracts columns of genes from supplementary tables. Genes are given as human symbols even where the study used another organism, and not in the table's order.

Genes (5): APOA1 APOB CREB3L3 LDLR LPL
Column: v1.xml-Table_3-Gene

Paper: PMC13543629
